Paper: PMC9018830 (part 2 of 5)
Gene lists read by software from the paper's tables and supplementary files (Rummagene). Names were converted to human gene symbols, whatever the organism studied; row order is not kept.

Column: 41467_2022_29675_MOESM5_ESM.xlsx-ListB_P2vsP3_P2vsP4_0_8-symbols
Caption: cell RNA-sequencing (scRNA-seq) in the two CD49f+ populations (469 cells; denoted as P1 and P**2**)  Supplementary Data 2
Genes (76): PALM2AKAP2 TIMELESS ID1 RASSF6 NACAD ITGA2B E2F1 BAIAP3 THBS1 RGS18 STAB1 SPAG17 PDE1C TYMS PDLIM3 H3C15 NFIB IGF2 LMNA C2orf66 S100A10 MYBL2 COL15A1 ENPP2 PGAP4 COL4A2 VWF H3C14 AQP1 APLNR KCNK5 CDH5 RIMS1 PCNA EXO1 FGL2 DNAJC6 CDC6 FN1 DOK6 CRIP2 GINS2 CENPU SELP AVP MCM4 PKMYT1 CRYM GASK1B CDC45 SH3BP5 COL4A1 CD36 HR PROCR UBE2QL1 LTBP1 MCM10 FCER1A EPAS1 PIEZO2 TFPI2 CLEC14A LRRC32 GATA1 KCNH2 MINPP1 LEF1 ITGB3 CGNL1 NPIPB4 CRIP1 HPGDS AHNAK EPPK1 ANXA1

Column: 41467_2022_29675_MOESM5_ESM.xlsx-List_C_A_plus_B-ens
Caption: cell RNA-sequencing (scRNA-seq) in the two CD49f+ populations (469 cells; denoted as P1 and P**2**)  Supplementary Data 2
Genes (348): MFAP4 NRG4 E2F1 DUSP10 HLA-DOA CRIP1 TIMELESS OLFML2A DRD4 CDH26 FGL2 KITLG HNMT CDK6 CFI VSTM1 ZNF165 CCDC42 DIRAS1 IDI1 LPAR5 FBN2 STX3 NFIB GPRC5C CCN3 DNAJB5 PDGFA PLK2 PROCR DRC11 PAG1 SLC2A3 OSBPL6 CDC45 LMNA XK UNC5B AHNAK PRSS2 ALDH1B1 ITGA9 EBF4 PXDC1 RAB20 PLVAP RNF130 FN1 BCL6B ALDH1A1 ARFGEF3 ABCC4 ID1 RDH10 THY1 MPZL2 TESPA1 CD4 BANK1 IER3 VWF DAAM1 SCGB3A1 ME1 THBS1 HYAL3 EVA1C MCM4 AMOTL2 GPAT3 H3C15 RET HLA-DRB1 GMPR GINS2 OXCT2 SELENOP MYL4 CRIP2 BAIAP3 TPM1 SLCO5A1 RAB31 KIAA1671 HLTF CUEDC1 GPR141 HCK TPPP ABCC5 DTX1 PCTP MYBL2 GASK1B TBC1D30 DIO3 MEX3B EMP2 PGAP4 LRP1 IGF2R SELENOM PIK3CG PTPN14 BAMBI ZFPM2 PLB1 TMEM273 SLA KLHL13 SELP FGFR3 PITPNM1 CP SHISAL1 ADRA2A ARRDC2 EXO1 VIPR1 MYC DLC1 APOL3 SOX8 ANK1 DBNDD1 ZCCHC12 LDLR SLC43A2 WASF1 GCH1 ABI3 CDC6 NFATC4 PNP TYMS NAA38 COL15A1 SPP1 ANXA3 F11R EPHX2 ANXA1 CISH SELPLG CDH2 LDB2 NCF2 MAP2K1 GPRASP2 C19orf33 SWAP70 MCM10 NDRG4 RASSF6 FXYD6 IRAK2 NHERF2 NAMPT CLEC14A MINPP1 ACE ZNF555 CLCF1 APLNR KCNQ1 FOXL1 CDH5 EGLN3 RYR3 NES BMP2K DUSP4 FGFR1 STARD4 HLX THSD1 ZNF483 DHRS3 EPAS1 UBE2QL1 SRGAP1 HLA-DRB5 ARL15 TK1 SH3BP5 TNFAIP3 CD9 DOCK9 RIMS1 LGMN HDC GLI2 DDN IGFBP7 SETBP1 EGF KCNJ2 STX1A ARSI RAB11FIP5 PDE3A MECOM SACK1G SEPTIN5 PTGIR PDE2A CPED1 TUBB2A NPIPB13 SNED1 TMEM92 IPPK HLA-DMB CAMSAP2 SAT1 NACAD HLF DPYSL3 CNRIP1 GPRIN3 IL21R CD38 DPP4 ABI3BP AMZ1 ALOX12 NCMAP IFI30 ZEB2 DEPTOR ZSWIM9 STRADB TSEN54 S100A10 KCNH2 PACC1 HR ARHGAP8 ST6GALNAC3 AQP1 KAZALD1 SAMD11 LTBP1 RGS18 CFAP210 MPP1 PTPRM SEZ6L2 SEMA7A DOK6 TFPI2 CDS1 ZNF423 ENPP2 SFRP5 NPIPB5 STC1 NPIPB12 KEL NMT2 GRPEL1 LOXL1 CR1 PLAUR DLK1 KIF1C FBLN5 UNC13C STX11 DNAJC6 SLFN5 PIM2 CHST2 PKMYT1 TMOD1 HBEGF WIPI1 AFAP1L2 PKIG KLF1 KRT18 C1orf115 ARL10 SLC18A2 CAVIN2 LRRC4 H3C14 GPC5 TEAD3 HLA-DQA2 CTNNBL1 PTGS1 KBTBD8 NOG PDLIM3 CD40LG TFR2 DHRS9 MALT1 GATA2 SRXN1 CLIC2 PDLIM1 MYO1C SPTA1 CDC42EP5 NCKAP1 SPTBN2 CPPED1 SMARCD3 GNG4 MAN1C1 RTL8B HK2 EMCN PDGFRB CAMK2A FKBP9 ICAM1 LIF UCP2 CDC42BPB AKAP19 COL1A1 MMP15 IL11 PDE1C ST8SIA1 PRKAB1 NAALAD2 CIMAP1B PREX2 RGL4 LHFPL2 CAMK2D DLGAP2 MCF2L OSM FLT4 MCC BMP6 ANXA2 SIPA1L2 PCDH8 KCNMB4 ZNF467 GDF10 LEF1

Column: 41467_2022_29675_MOESM5_ESM.xlsx-List_C_A_plus_B-symbols
Caption: cell RNA-sequencing (scRNA-seq) in the two CD49f+ populations (469 cells; denoted as P1 and P**2**)  Supplementary Data 2
Genes (352): KRT18 ZCCHC12 CPED1 BMP2K LRP1 CD38 ARL15 NES ITGA9 STC1 MT-ND5 EMP2 PDE2A PLVAP DIO3 GASK1B GRPEL1 MYBL2 EMCN HLA-DQA1 STRADB CDH2 PIM2 FBN2 ARHGAP8 KBTBD8 DIRAS1 NCKAP1 SELENOM GPRIN3 PXDC1 NAA38 NAALAD2 ABCC5 ZNF467 CAMSAP2 PDE3A PDE1C OSBPL6 MCM4 HLF LIF FGFR3 SLA CFAP210 GMPR CFI GDF10 FBLN5 AHNAK C1orf115 KEL SLFN5 SPP1 THBS1 DLC1 RYR3 ICAM1 TFR2 HLA-DOA H3C14 ARL10 STX1A CDC6 CHST2 KLF1 MPZL2 STX3 BMP6 WIPI1 SAMD11 MMP15 DDN S100A10 BAIAP3 ACE GPAT3 HCK DAAM1 CCDC42 ALDH1B1 TNFAIP3 RAB20 MT-ND4 IFI30 ST6GALNAC3 APLNR GPR141 PALM2AKAP2 GNG4 LRRC4 STX11 DPP4 LPAR5 FGL2 CAMK2D TEAD3 EBF4 TBC1D30 ZNF483 CTNNBL1 SNED1 DBNDD1 TPPP IGFBP7 ANXA1 ZNF165 HLX CP SAT1 NHERF2 PDGFA SPTA1 DNAJC6 DRC11 LMNA GPRC5C NFIB UBE2QL1 LOXL1 TUBB2A LDB2 ID1 CISH ANXA3 DHRS9 PKIG SETBP1 AMZ1 TMEM92 ABI3BP MFAP4 FOXL1 ZFPM2 PRSS2 ADRA2A BCL6B ZNF555 BAMBI IGF2R H3C15 IL11 AMOTL2 GLI2 MYC SRGAP1 KCNJ2 PACC1 ARSI LTBP1 CDS1 UNC13C EVA1C IDI1 PTPN14 F11R IL21R CRIP1 PIK3CG DUSP4 HYAL3 RGS18 KLHL13 CDC42BPB TFPI2 NPIPB4 GPC5 CLCF1 LGMN FKBP9 RET LDLR GATA2 VSTM1 TIMELESS SEZ6L2 FGFR1 TESPA1 NMT2 MCC HBEGF SPTBN2 KCNH2 SIPA1L2 ABI3 WASF1 EPAS1 KCNQ1 NDRG4 COL15A1 C19orf33 RDH10 PDGFRB IER3 MCF2L SCGB3A1 ALOX12 AQP1 AKAP19 DUSP10 SHF PCDH8 SLC2A3 AFAP1L2 RTL8B DTX1 TMOD1 CLEC14A RIMS1 NRG4 MINPP1 HNMT CRIP2 MAP2K1 ZSWIM9 PTGS1 PDLIM1 EGF PKMYT1 DHRS3 NFATC4 IPPK E2F1 NPIPB5 NACAD ARFGEF3 PREX2 RAB31 SACK1G CLIC2 HLTF GINS2 HLA-DMB COL1A1 MALT1 DOCK9 PAG1 ARRDC2 NCMAP PGAP4 TPM1 SEPTIN5 PRKAB1 HK2 LHFPL2 KIAA1671 PTPRM MCM10 SLCO5A1 SWAP70 ZNF423 RNF130 RASSF6 DPYSL3 HLA-DRB5 CDH26 SRXN1 STARD4 MYL4 MECOM UCP2 MYO1C NCF2 HDC CD40LG CPPED1 KAZALD1 CNRIP1 KIF1C OLFML2A DRD4 ANXA2 ENPP2 PITPNM1 SLC18A2 FN1 SELP VIPR1 CAMK2A KCNMB4 SELPLG THY1 ST8SIA1 KCNA3 THSD1 PROCR SFRP5 DNAJB5 LMF1 PCTP ME1 MEX3B PNP HLA-DRB1 ALDH1A1 DLK1 ZEB2 EXO1 LEF1 DEPTOR CD4 SELENOP CDC42EP5 NOG BANK1 ANK1 SMARCD3 VWF NAMPT GCH1 MPP1 CAVIN2 UNC5B SHISAL1 TSEN54 RAB11FIP5 CDC45 EPHX2 CD9 IRAK2 DLGAP2 SOX8 EGLN3 SH3BP5 PLB1 SLC43A2 CDH5 TK1 FXYD6 KITLG FLT4 PLK2 CR1 APOL3 ABCC4 OXCT2 PLAUR CDK6 GPRASP2 RGL4 CUEDC1 XK DOK6 OSM HR SEMA7A PDLIM3 TYMS MAN1C1 PTGIR TMEM273 CIMAP1B

Column: 41467_2022_29675_MOESM9_ESM.xlsx-Fig_5-Gene_name; 41467_2022_29675_MOESM7_ESM.xlsx-EPCR_vsCD90_EPCR-_0_4_p_0_05-ens
Caption: EPCR+ cells and the immediate downstream CD90+EPCR- and MPP progeny fractions. This analysis revealed 5**4**  Supplementary Data 4
Genes (484): CPE CAMSAP2 DMWD LRRC32 PLEKHO2 PLK3 PRMT2IP GLI2 ZFPM2 SPTBN5 SNRPD1 TAF1D FH NR4A3 IL33R MFAP4 DENND3 UPP1 AP4M1 TGFBR3 PPBP VRK1 PID1 CTSH BCL2L11 NFIB EPN2 QPRT H4C14 CHD7 BTBD6 CCDC149 MYCN PRKCD SEC11A COL9A2 RPS21 VWF TYMP FREM1 RANBP2 CD69 COLQ CASZ1 MTIF2 KIF15 RPS13 SERPINA1 SYNE2 FGL2 SULF2 TUBB1 CBX6 ALOX15B CFD F12 CD4 NKAPD1 CNKSR3 NEIL3 CEBPD TOB1 SLC7A7 CPSF3 FAM117A CUEDC1 CLEC7A TUBB4B ZFHX3 ADA2 MATK LTBP2 ZBTB41 PLVAP SIGLEC14 IL21R PELI1 ABI3BP ITGAX CPVL ABI3 RPS7 KIAA1586 FXYD6 SASH1 MYOF HLA-DMB APOBR C2orf66 SLC24A3 AIRE RPL18A TIE1 FOXP4 LRRK2 IGF2 NCF1 MIDN CDH4 RPL29 ZNF675 CLEC14A PDGFA TNFRSF1B STX1A H3C12 RPL37 RNF213 PTPRCAP ARFGEF3 H4C9 MRPL46 NAMPT PTPRD TTC28 SAMHD1 FGFR3 ITM2A ITGAM SIRPB2 DRAM2 F2R ACVRL1 NOG ARRDC2 SLC15A3 LYZ NOD2 RPS29 FOSL2 PITPNM1 CCDC88B TGM2 RAB33A ARHGEF10L PTPRJ NFAM1 TACC1 KLHL3 SHE RPS5 SAMD11 MCF2L PER2 PLAUR ATP5MF CELSR1 CAMK2D AHNAK2 SLC24A4 SEMA3F NOSIP APEX1 BTBD19 NR3C2 TBKBP1 NLRP1 STARD4 AHRR CDC42BPB CD300LB ITGB3 GASK1B SMO FOXO1 ZNF521 HMOX1 SIRPA VEGFA HPSE KCNMB4 AQP1 NIBAN2 ERC2 RASSF2 EFEMP1 SRGAP1 CD300E ING4 MPIG6B NCKAP1 LILRB4 IGLL1 RPL37A CCND1 FLT4 ACADM PEG3 MDH1 TSEN54 EMP2 PLB1 GUCY1B1 VDR ARHGEF40 GPBAR1 TNFAIP2 CCR1 DOK2 LRP3 GP9 TBC1D9 RPS17 EHD4 KCNC4 PPIH RFC2 KIAA1671 FGD2 ARID3B MYL9 WASF1 CST3 RNF130 HOXB3 CGNL1 LAMB1 DLGAP2 KCNQ2 CD244 TLE1 SOX8 MRPS31 CD1D SLCO5A1 TESPA1 NR4A2 VPS72 ZNF625 WDR1 KAZALD1 CCN2 RIMS1 PSTPIP1 SORBS2 IL13RA1 KCTD12 ARMH1 CYP26B1 CCNB1IP1 TMOD1 PTGS1 SH2B3 GPRC5C HPGDS SECTM1 PADI2 TBC1D3 IL1RN PDE10A EHBP1L1 COL4A2 ACOT11 CRYBG3 SLC2A3 SYNE3 THBS1 VIPR1 RPL39 MRPL45 CIAO2A TBC1D30 RPL31 SERPINB1 CDK6 CXCL16 EPPK1 CRISPLD2 PRR11 TJP1 CCNL1 CDH5 EMCN IGFBP7 ANXA2 RELT KCTD7 ZNF555 TBC1D31 CSTF3 SLC4A1AP FBN2 ZNF467 BIN3 IRAG1 ADM SNRPE KBTBD8 MCC EEF1B2 ITGA9 RPL36A RPS6 MICAL2 ARHGAP24 MGP FYB1 CDA FAM20C NIBAN3 UBE2QL1 METTL5 CPED1 HRNR PLEC SPTB LMTK2 LIMCH1 SLC11A1 HES1 MED12L PTPN14 RPS3A CD68 SORT1 ZNF423 CPA3 HK3 MYORG WDCP TCIRG1 ITPRIP DOK1 PCLO COL4A1 NOTCH4 SLC26A11 PRKACB TREML2 PCBP3 NRGN KCNK5 GAS6 C1orf115 SDHAF1 MRFAP1L1 ZNF277 RBMX2 GABBR1 FN1 KSR1 ESYT2 ACE CCDC85C ZAP70 CSF1R IFI30 TCOF1 RPS2 PSMA6 IFI16 MYC IL6R PARD3B IMPA1 CDIPT HCK SNED1 MAN1C1 SULF1 MAST3 PROCR CD226 COX7C ZSCAN2 ID1 ABRACL ID3 B4GALNT4 RPL5 C12orf76 SLAIN1 HLF TMEM8B JAG1 SLC40A1 MYB LRP1 PGAP4 PCYT1B GPC5 TTC4 MTMR11 RAB20 TOP2B LONRF3 NDEL1 DRC11 CLMN VWA7 PLXNB1 CNTNAP1 CA2 CDC25B HDC ALOX5 MYO1E KIF1C P2RY2 MPEG1 STAB1 LAT2 H2AC11 ECE1 C5AR1 MAFB NBEAL2 ANK3 TNFRSF12A MPO RASAL2 CRB2 IER3 CALM2 KIAA0513 SEMA6B LYNX1 CKS2 PREX2 ARHGAP31 TAMALIN ARAP3 SMIM24 NRIP3 RTN1 PIK3C2B TUBA4A SPAG17 DEPDC1B S100A11 PHOSPHO1 HSBP1 MTSS1 ACAP3 DDN SLC4A7 CR1 HRH2 CLEC3B SLC18A2 SYT15 ARHGAP11A ABRAXAS1 TTC34 HCAR2 ZC3H12A ETV3 MZT2B ARHGEF12 LDHB H3C7 ARMCX4 COL9A3 STT3B POLR2G TAP1 VCAN CD36 GPX7 IRF4 NCF2 SSTR1 F5 ZNF331 PIK3R5 EPAS1 LGALSL TADA2A NCR3LG1 PHLDB1 RNF39 ABCA13 THBD PER1 PELI2 DMC1 NAV1 NPIPA9 PER3 MECOM LILRB2 AMPD2 SPEG DMPK

Column: 41467_2022_29675_MOESM9_ESM.xlsx-Fig_5-Gene_name_1
Genes (1868): MEX3A WT1 RILPL2 LGALS12 FSTL1 VENTX ARPIN CHRDL1 ALOX15B NT5M CYP27A1 FAM20C ARHGEF6 ZSWIM5 TIMELESS AGPAT5 CELSR1 EPS15L1 SLC4A7 QSOX2 MYO1D F2RL3 CEP152 TOPBP1 GJC2 PDE1C MGME1 PFN2 ZNF641 MCM4 P2RY1 ACOT11 TTK SERPINA1 COL9A2 ZNF195 PUM3 HMGA2 EFCC1 MBOAT2 DNM1L MYO1E OSBP2 SMC4 DENND1C ARHGEF35 HAUS1 RPS6KA4 PDGFA OSM ELMO2 CTSB CAMSAP2 TCOF1 BACE2 PRMT5 ECHDC2 ITGAM NAA16 LIMK1 CFAP210 BRME1 SORT1 MTUS1 CRK ABR STN1 F11R LANCL3 ANKRD27 ALS2CL RGS11 MTSS1 TUBA4A RBKS LSR PDE3A STIL H4C9 CDKN1A RRM1 SDC2 CCDC28B TOM1L1 GLE1 MCEMP1 ADA2 CLEC14A FN1 CEACAM1 PHACTR4 CAT AOC1 RHAG CCNY P2RY13 CLCN3 CYTIP CD69 MAML2 KAZALD1 AGO1 ARHGEF40 C19orf38 KCNC4 ZXDB CSF1R SCPEP1 DTX1 TTC28 TAF5 HOXA3 RASAL2 FURIN SAMD12 ITPRIPL2 TRAF3IP2 MINPP1 NOD2 LDHB FHL2 FAM131B EPB41L1 PTTG1 PTGES SGF29 SNRPD1 BCL3 PRDM16 WDR41 SHANK3 H2BC26 CTSZ CTXN1 HOXA5 NNT HADH KLHL3 CES4A USP45 AIRE SRGAP1 CRTAP MET CLSPN UPF2 MDH1 EDARADD KYNU MICAL2 ITGB2 CRYBG3 FGD4 EIF2B5 SLC17A5 PRKG1 REC8 LGALS3BP CYB5R4 PHLDB1 TNFRSF11A ZNF57 FAM241B FCGRT QRSL1 NPR2 STXBP6 GPRIN3 FZD5 C1orf122 PLD3 NUDCD2 CAMTA2 RIN1 CLEC4A MRPL35 SPPL2B CYBA MARCKSL1 SUCLG2 SPAG1 ID1 HENMT1 TLE1 CCNB2 DYNLT4 CENPM GCH1 PRR11 RGS19 IL6R DOK2 LYST GMPS FUT6 CD40LG CPAP SACK1G TOP2B CDC6 POLA2 C21orf58 FARP1 BEX5 AMHR2 SEPTIN5 HRH2 SH3BP1 NCF1 STYK1 FRY ARAP2 TMTC4 GNS FLT4 IL33R DOP1B APBA2 NEIL3 PRKCE LY86 IRF7 GTF3C3 ALOX5 LMTK3 LRP3 FXN QTMAN H3C15 MPZL3 DMKN TGFBR3 AP2A2 OAS3 H3C14 NAA38 GPA33 PXN SLC1A3 CFP SEZ6L NSUN7 ANKRD13B STT3B SPNS1 ACTL6A SRXN1 SLC18A2 SOX18 ANKRD23 CDCA2 SGSH PSAP MCTS1 IFITM3 TIAM2 MYO1C ZNF628 INTS6L GDPD1 HLA-DPA1 NEURL1B PEAK1 TSEN54 RDH10 HLF PGS1 SLAIN1 CAPN2 SOX4 SYNJ2 TOE1 GAA GALR2 LAT ICOSLG SH2D3C CD300LF COX5A PREX2 KCNJ2 FAM174B ITPRID2 SGMS2 C12orf76 LDLRAD3 ZNF423 SCIMP AREG H2AZ1 MMP28 SESN3 CTSS SYN1 PPP1R3B SLC8A1 EREG XRCC2 RABGGTB HEATR5B ROR2 NMNAT3 CAVIN1 SEPTIN9 VCL FOXO1 DCAF13 RAP2B GUCY1A1 HPCAL4 F2R SLC31A1 TREML2 CCNJL CLCF1 CLIC2 PLAC1 PELI1 PLXNA1 LTBP4 SULF2 PAG1 MCC TNIK GDF10 XIRP1 KLF10 CENPU MTMR11 CSF1 EHD2 DHX35 CTNNBL1 STX3 PFKFB4 KCTD11 SGPP1 LAMA5 GDF7 TRIM74 LRRK1 ERC2 MROH7 FGD2 MPZL2 HDAC9 IGFBP4 RYBP KIAA1671 SETBP1 IGSF9B TIPRL STAB1 DHRS9 ARAP3 DLC1 ICAM5 ARPC5L MYOF TONSL IGF2R RAB20 CDC50B SLC10A3 GFM2 B4GALT2 SNAPC3 PBXIP1 GIMAP1 LIF BCL2A1 SPTBN2 PRKCD ZNF331 FAM47E IFI44L SRPRB DOC2B SLC2A3 RARRES2 DDX10 ABRACL ANK3 HDAC8 AMZ1 INHBB MED26 CD300LB IRF4 BCL2L11 LRRC40 CEP170B DCTPP1 SRGN MTIF2 FCGR1A ARL4C PTPRD AP5B1 CRACD LDB2 RUVBL1 BAG3 ZBTB20 MMRN1 MFSD2B TYMP FAXDC2 RAB3B TBC1D3C SLC27A2 GPR141 EPHA1 NET1 HS3ST1 SCN4A TESC PRKAR2B ZNF527 SDK2 ASGR2 NOG ETS2 MFAP4 SPN PANX2 AXL SLC10A7 PSTPIP2 KCNK5 BOLA2 CXCL16 MFAP3L SEZ6L2 BCAM PGM2L1 DHRS11 HABP4 MSTO1 PPA1 RASSF8 LYSMD2 CLUH GPN1 TLR6 BTK SPSB3 CENPF SH3RF3 TIE1 ACVRL1 IER3 IRAK2 CCDC80 ABLIM1 RYR3 H3C7 RGS16 CYSTM1 VIPR1 ERCC8 GPC5 CIC SERTAD1 EID3 OSBPL6 PIK3C2B IDS SHISA2 CRYBG1 SLC5A5 SNRPE CIART JAML LUC7L3 JDP2 COLQ A1BG PHKB SLITRK4 PFAS PIM3 CKAP4 CASP6 NEK11 CRY2 AGAP3 F5 F3 SCML1 CDKN1C ZEB2 CCN3 SPAG17 CCL3L1 FARSB NT5DC2 NRBP2 CSRNP1 NHSL2 CDH24 ZNF467 ELL ABCC5 VCAN IRF2BPL HOMER1 IQSEC2 CIMAP1C DNA2 SLCO5A1 ADGRG1 LEF1 SMIM24 LAX1 ADM DNAJC9 SMC2 UBXN11 PIK3R5 HLA-DQB1 NOP56 RPS7 EMID1 LPAR5 NAV1 IGLL1 DOCK7 HLA-DPB1 MAPRE3 ID2 KNDC1 IFFO2 CSF3R TTLL7 N4BP3 ZNF469 GDF11 MRTO4 TEX2 LGR6 LILRB2 TRAK2 SBNO2 PKMYT1 DUSP4 AHNAK2 MLLT11 STRIP2 TLCD2 SLA2 MX2 MTURN TGFBI LY6G6C CD93 CCDC149 RIMS1 SOCS2 AURKB IFITM10 MEFV CDH7 FXYD2 FGD5 FCGR3A HPGDS KCTD7 PLAUR DCAF12L1 LILRA1 ETV5 DUSP10 PLB1 GADD45G EHBP1L1 CYB561 CRIP2 WRN CREM CDC42EP5 UNC5B ZNF66 JADE3 CARD11 PER3 ANO9 CD83 VANGL1 RAD17 ZNF100 CLDN14 TAMALIN LRP10 GMCL1 PCTP ADAMTSL4 NUP205 CNTNAP2 TIMP2 BAZ1A ENPP2 TPM1 SYNGR2 MRC1 PAICS FAM204A CCDC68 LILRA2 SPEG BEX1 APP SELENOK CD1D EMP2 DENND2D MSRB3 ZNF704 UTP3 GIMAP7 PCYT1B C1orf115 ZNF804A MAFF CRISPLD2 TPX2 IFI27L2 UBTD1 NLRP12 HS2ST1 CARD16 TADA2A CUX2 LDLR ZWINT ACP3 TK2 SYNE3 AHRR TRPV1 CHEK1 RIPOR3 BAG5 RAB11FIP5 FGL2 DMPK SLF1 ASH2L LST1 TMC6 UBE2F SRD5A3 RCC1 SLC25A20 ZCCHC14 EOLA1 HYCC1 MOB3A STUM SERPING1 MCM2 TCP1 ANAPC4 TEF ZNF202 LYPLA1 KIFAP3 MLKL FAM89A ASPM PDE8B CCN2 EIF2S1 GRB10 SLFN5 SLC39A3 GNL3 ZNF77 CRYM FLNB GALNT1 BMP6 PLEC TBKBP1 TACR1 GATA2 MYL9 SPARC PCCB PLCH2 EPPK1 PPP1CB MAP1S ATAD2B PLPPR2 CACNB4 ITGA9 ATAD5 IL18R1 MARS2 CISH GLIPR2 KCTD3 CPSF3 CPT1A FCAR PHACTR1 CCND1 SORD BGN NFATC4 ANKRD42 CTSH OASL SPA17 HAUS3 ARHGAP42 CYTH3 POLR2G MTBP CRACR2A TNXB EVA1C MDGA2 ETV1 MAPK7 SIVA1 TCN2 MAN2A2 AMOTL1 NFE2 PEAR1 MCM5 DLGAP2 BMERB1 CR1 C9orf40 CD244 DGKE DUSP5 ARHGAP6 RAP1GAP2 RAB6B MAN1C1 ZNF608 HLA-DMB NCKAP1 PCNA C2orf66 HLTF FIRRM PHOSPHO1 TTC9 GPATCH11 CTAGE8 ZFPM2 TTC21B ARHGEF11 SPATC1L SPRED2 ELMO1 RRM2 RASSF6 AKAP12 NPTXR PTPRM AIRIM ASAP3 NMT2 PDE2A DEDD2 IL21R PNMA8A TNFSF12 EGF MOB3C PITPNM1 CBX6 SIPA1L2 PRTG CCDC85B NCAPG2 TGIF1 RPL6 TICAM1 FOSL1 ABCB10 COL14A1 WASF1 PLVAP ABI3BP ARL15 RPS6KA2 P2RX5 MED22 PDE10A SSTR1 ZNF738 CASP1 TYMS RHBDF1 H2AZ2 RNF125 HAUS6 TNNI2 MCM7 LMTK1 TREX1 MMS22L UBE2QL1 FZD7 SLC2A1 HOOK1 STMP1 GPR132 HDC ADGRA3 GATA1 CDH1 SLC16A11 SCN3A NEIL1 PARP3 FKBP9 ADAP2 CYSLTR1 S100A6 FAM117A S100A12 HLA-DRA DENND1B EIF2AK1 NIPSNAP3B DKC1 PTGER3 PPP1R13B POLR2B CHMP1B XK GATA3 RHOBTB2 PCNX2 SLC39A4 ESF1 MRPL3 SLC39A8 PER1 NAMPT UBXN2A CYRIA CYP1A1 FGFR3 DNAJB9 TMEM132A AP1B1 MTFR1 MEX3B SQOR TMEM121B PPP2R2B B3GNT2 PRKCB CLCN4 FLVCR2 ME2 SYT15 FOXB1 KIF18B HOPX FPR1 CBX7 CD52 TRIM73 CD48 ETV3 ROBO4 GNA12 ITGA3 SLC16A6 MRPL37 STT3A CHCHD10 CST3 SCD SHB KRT18 AFAP1L2 GNPAT HES1 VEGFA GNG11 PGAP1 KIF15 CYP26B1 CHML LURAP1 HSD17B14 CA8 EMCN OAS2 COQ8A ACSL4 MFAP2 CIDEB FCN1 NR3C1 ISYNA1 LILRA5 RTL8B KCNMB1 SAT1 CDK6 NKAPD1 ZNF554 C1orf54 COPS5 BMF RAB27B MRPL41 IGFBP7 MALT1 NR6A1 PRR5 CA2 CFH MYC ZNF318 MPO NOL8 TIMCC THBD ZNF737 RBPMS EFEMP1 SPOCK2 TTC34 GIMAP4 SYNGAP1 UNC13C CCDC184 MTHFD1 ALOX12 ITGA4 SHMT2 CORO1A HELZ2 PFKFB3 CFAP92 SAXO6 CHRAC1 SLC35A2 IQGAP3 NDEL1 ZNF724 RXRA ENDOV S100A9 KCNJ12 ANXA2 AKNA IL27RA EVI2B L3MBTL4 SURF6 PUS7 INO80C DSC2 TMEM229B COL9A3 SPTA1 LHFPL2 CEACAM21 BRIP1 NOTCH4 MCM6 PATJ ADAM28 ARMH1 PLK3 LILRB4 PPCDC NHSL1 SCAP TTF1 PCBP4 PTPRN2 ZNF91 DPEP1 MOAP1 LCN10 PLEKHG5 IRAG1 LMNB1 RAI14 ITGA6 FADS2 OR2C3 WEE1 NUAK2 MAOA PNP BEGAIN AKAP19 PNMA8C CEBPD BOP1 ALG5 STMN1 E2F1 GAS6 RHOF ITGA2B ZNF185 LMNA SELENOI TJP1 KIAA0513 SLC11A1 ECE1 ZDHHC23 IL13RA1 FBN2 RNF122 POU2F2 C5AR1 CAMKK1 EPHB4 GPR183 CLCN1 FOXN2 ARHGEF5 CTSD THEMIS2 HS3ST3B1 CASP10 NUTM2D SPNS2 HRNR COL6A2 BLM SYT5 SNED1 ORC1 WDFY3 SRRM3 NFIC SPHK1 ARHGAP27 SLC35E1 DAB2IP LMO7 ABCB11 CNTNAP4 KYAT3 ZNF675 POLQ NPAS3 ARHGEF9 TFR2 ANKRD50 CHST15 TCIRG1 GPRASP2 NIBAN2 SLC43A2 SPATS2L DEPTOR UNG CREB3L4 EEPD1 ARHGAP11A SORBS2 KIAA0930 CNRIP1 TSPAN7 IDI1 MAPK10 N4BP2 USP6 NOP58 PLEKHO2 ACOX2 SUV39H2 ATP5MJ NFAM1 XIRP2 DMWD RNF39 KNTC1 CD101 TSPYL5 PHTF1 THY1 COL1A1 P2RY2 TNFAIP8 CGNL1 PIEZO2 FNIP2 KIF11 PELI2 MED12L TFPI FASTKD1 TBC1D2 BCL2L1 PRSS21 BCL9L PDLIM1 HLA-F SH3TC1 LTBP1 FRRS1 KEL PPM1L EPSTI1 PRKD2 IFT70A TNFAIP2 FBN1 TNFRSF1B ASPHD2 GUCY1B1 NR3C2 NLK SH3BP5 DLL4 EBF4 CPPED1 WDHD1 ADGRA2 LITAF MYBL2 RNF166 DAAM1 NR4A2 CRIM1 DYNC2I2 SPTB MATK KLF1 MYCN DNAH10 ABI3 GFI1 BCL11B TCF7L2 APOBEC3A CIITA STARD13 STIM2 NCF2 CISD2 NPM2 CARD10 CDC25B PALD1 ZFP36 PID1 GLG1 CDA TNFRSF12A IL10RA HAPLN3 ADSL HLA-DMA EPB41L3 RIPOR1 RRAS UHRF1 PRMT2IP OAF SGK1 RASSF4 LSP1 UTP14A CD300A CSTF2 GGCT FOSL2 RTN4RL1 BRI3 FBLN5 ARHGAP29 ZNF184 TIMM13 RTL5 RASSF2 PRSS2 PRXL2B RAD51 UBE2C LGMN IMPA1 DOCK3 RUNX3 PCLO BRCA1 MAP3K8 HMOX1 TTC4 BAMBI CD86 ANXA5 CCT5 RARA PLXDC2 RAB29 FH STK39 CRPPA CCL3 PCBP3 ZNF483 PTK6 PER2 RNF24 ARL4A NSD2 MECOM PRUNE2 QPRT DMD ZNF555 HBD NYNRIN MAP2K1 GRN POMGNT2 G0S2 ATP2C1 PECAM1 CHAF1A SAMD13 ARID5A CKB AMPD2 LYAR CIMAP1B RELT ACP5 SNRNP40 ELAVL4 LMTK2 LRRC25 NR4A3 ZFHX3 CLEC7A FREM1 GMPR BIN1 MRPS2 SERPINB1 CDH4 ANXA3 SAMD11 SEL1L3 CD38 IQSEC1 SULF1 SECTM1 ITPRIP HR CCNB1IP1 SPP1 FZD8 GRINA DDAH1 SLC67A2 DIRAS1 TBC1D31 MCM3 PIK3R3 LHFPL6 THBS1 MOB1B ZNF69 SH3BGRL3 TLR4 HSH2D WDR37 TRIM8 KIAA1958 RAB33A NFIB CD33 NHERF2 ABCA13 SEC14L1 NALF2 SEMA7A LRRK2 PI4K2A PTRHD1 KCNQ2 PLK1 NLRP1 TGM2 ZRANB3 LDLRAP1 PRXL2C MRPL46 DUSP2 DUSP6 SIRPB2 SPATS2 SWAP70 LY75 LSM7 LGALS3 CPNE2 SRSF12 GPR171 B4GALNT4 DUSP22 SLC40A1 CHAF1B JPT1 LPCAT3 FABP5 TMEM254 STRADB ABCA1 ALPK3 PROCR MTCH1 ADRA2A CCNG1 CD79B SAAL1 CD164 AMOTL2 RWDD2A CCR1 SEMA4A FANCI EXOC5 TREM1 CDC25A FXYD6 GPAM SCT LOXL1 SHTN1 CD248 SERTAD3 ERLN MCM10 AP4M1 HDAC2 AVP PARP8 NR1H2 FOXJ2 SASH1 CFI CSTA CPT1C HACD1 MVP TSHZ3 GSN VAMP2 JAM2 FGR AMZ2 KIF16B SPRY1 PLEK GASK1B KCTD12 CLMN FECH CHSY1 DYRK3 SMARCAD1 KCNH2 INPP1 ENTPD7 RHPN1 SLC16A7 TESPA1 RUFY4 CERS6 TFEB CCT2 LONRF1 TRH SETD7 LIMCH1 MGP PMM2 SLC44A1 ZNF503 DBNDD1 PRDX2 EXOC6 HCK ARHGAP32 FLT1 MAP3K6 RYR1 ZNF672 MCF2L SMIM14 MAP9 RECQL4 CNKSR3 NUDT1 OTUD1 FCMR YARS1 DCSTAMP HLA-DQA1 HYAL3 GINS2 NUCB2 H4C14 ZSCAN2 DUSP3 CPA3 MGAT3 SLC5A10 HLA-DRB1 SEMA3F NACC2 ULK2 SLC4A3 ECSIT FGFR1 PLSCR1 SLC15A3 H3-7 PCBD1 JAM3 FAM171A1 MYB NECTIN1 PPP1R27 SLC25A23 CXADR NAALAD2 MMP25 LRRC4C TIMP3 CEBPB BMP2K THNSL2 C3orf80 GABARAPL1 UPP1 CD68 ARID5B C1QBP CDC45 PLA2R1 PCLAF LRP1 GJA4 RGS9 MAFB SMAD9 PGAP4 SH3BP2 UNC93B1 RNF144B MTERF1 PRKX PCSK5 MBOAT1 TRIB1 SNX5 MS4A7 SFRP5 RNF213 PSMA6 ZNF532 GNA13 SAMHD1 FAM178B COL4A1 SLC12A6 POGLUT2 PLCL1 DOLPP1 SLC16A2 MAFK CORO2A SLC38A5 TRPC6 RARG CCNA2 CFD UCHL3 KBTBD8 SOX8 PDGFRB SIRPB1 DRC11 HNMT ZC3H12A CD200R1 PPP1R11 ZNF625 CNTNAP1 SLC26A11 TLCD3A TUBB4B GUSB GRAMD1C DOK4 GRK6 SLC41A2 RBM47 CKS2 ZBTB41 DDN GFI1B ME1 TNFRSF10C YPEL5 SEMA6B MAST3 VWA7 LYNX1 RNF130 ZNF550 PSTPIP1 SLC35F6 GNPDA1 RAMP2 ZCCHC24 ID3 PTGES3L-AARSD1 PLP2 IL1RN CATIP CHMP4B CEACAM4 ECHDC3 PKIG NME8 ELOVL5 FOXP4 ORAI2 AK4 ATAD2 NINJ1 NTNG2 CIMAP3 WDR76 ATP6V0A2 RHBDF2 TAS1R1 ARMCX3 ESYT1 TBC1D9 GLI2 ARFGEF3 DYNLT5 CD300E TNFRSF10A PLGRKT ERMAP CPED1 CDK4 EMILIN2 GRIN2D MAP3K20 STX1A HDHD2 MB21D2 LRRC75A CWC27 KLHL13 FOLH1 TAF1D COL5A1 TACC1 ABRAXAS1 CC2D2A NIPAL4 ODAD3 SYNGR1 ZNF711 ARHGAP24 CLU SORBS3 EML1 NTSR1 SLC10A5 ARID3B ACKR3 PLTP PXDC1 ANKRD13D OSBPL3 ZNF385D SLC5A3 SNX14 CAST UNC13B TMEM163 CUEDC1 MYL4 NOL11 DNAJC6 STX11 SPIB DUT CYBRD1 B3GNT9 ST3GAL5 CASP3 PRDM1 SLCO2A1 KCNQ1 FAM13B SH2B3 ZFP36L2 PPP1R9B KIT MACIR ACE PRKAA1 ADAP1 CDKN2C GP1BA SCGB3A1 CDT1 SLC35B4 CDC42BPB PM20D2 DSCAML1 MCAT CELSR3 B9D1 LRWD1 MPP1 TUFM CRYL1 RTKN NECAB1 RHOD MYORG PLXNB1 TMEM107 PTGIR WNT8A HLA-DQB2 MTARC2 ARRDC2 ARMCX4 PLEKHA8 SLC7A8 ZBTB7A MKI67 LAG3 XTBD1 NBEAL2 RNH1 ITGAX MAP7D3 JAKMIP2 KSR1 STAT5B RERG ST6GAL2 HOXB6 C1QTNF1 EZH2 DNAJB5 S100A11 RBL1 MIDN FAM171A2 CASP2 PRIM1 GABBR1 KNL1 TBC1D30 ACAD8 HELLS CYBB NDUFAB1 TAL1 NXNL2 IQGAP2 TMEM71 CENPV NREP BICDL1 TNFSF8 SCN1B KRT8 MRPL30 PBX1 PDE4A WFS1 HSPA8 VLDLR ZCCHC18 COL24A1 SELENOM GAL3ST4 SNRK NASP CCDC6 WWTR1 LRRC32 PIK3CG GALE JUNB NCAPG CDCP1 STXBP5 TMEM273 E2F8 PURA ZNF850 HMGA1 MANSC1 FOXL1 FBP1 PLD2 HLA-DOA CAVIN2 LGR5 BIRC5 EPHX2 CEP97 CD4 KLF5 HOXB3 ATP6V0C HBEGF SLC7A7 MX1 SIGLEC14 CCS TGFB1I1 LTB STAM H3C8 HK3 NKIRAS1 BTBD19 DEPDC1B VSIR VAMP5 LAT2 FADS1 SIRPA EXOSC8 GPAT3 TTC7A FCER1A PDE4B EHD4 MPEG1 MBTD1 CMTM2 CD22 PPP1R9A KIF20A SMARCD3 ABCC4 PDZD8 TNFRSF4 KCNAB2 GRIK5 KCNQ5 TMEM92 NUSAP1 NPDC1 PACC1 KLHDC7B ARHGEF3 PPFIBP2 RAP1B RAB31 PLEKHG1 TNFRSF25 C1QL3 BANK1 ZDHHC18 B3GNT7 ZNF683 GABRA3 FKBP1A BEST1 JAG1 PRKACB IFI30 PTPN14 ZNF165 FOXC2 LYZ PSME4 KIF1C PIK3IP1 C3orf70 TMOD1 FDPS ANK1 KIAA1586 DTL KDM8 CD74 PADI2 STARD4 GP1BB LILRB1 POLR3E NCMAP NUP155 TIA1 BRF2 TNFRSF10D CDC42EP3 MAP3K3 ZAP70 GPC2 FOXM1 TMEM8B MXRA7 ZNF521 TRIM22 ARHGAP31 MN1 EMB SH2B2 CAMK2D PDXK H6PD GADD45A NKAIN2 NT5C PIH1D1 SEMA3C RFC5 KCNMB4 TCF3 ST8SIA1 PTPRJ LRG1 TOB1 S100A8 TYROBP B3GNT3 MILR1 ZGRF1 ADGRB3 LONRF3 KIAA1217 CYP2S1 ANGPT1 CYP1B1 LRRC8B HLX ICAM1 SELENOP CD53 PLD4 CDH2 RFC2 EGLN3 GPRC5C

Column: 41467_2022_29675_MOESM9_ESM.xlsx-Fig_6-Gene_name
Genes (131): PRKCD VSIR IFI27L2 TSPAN7 GRINA RPL39 SRGN NT5DC2 SHISA2 KIAA0930 STYK1 EMB VAMP2 LUC7L3 FBLN5 HRH2 CD93 PLPPR2 CEBPD LYST CRYBG1 BMF S100A11 CACNB4 ARHGAP24 LST1 RAB27B TRIM74 RPL29 SESN3 ARMH1 ST3GAL5 A1BG MPO CRIM1 RPL31 RPL18A CYSTM1 SLC1A3 CBX6 GRAMD1C HSH2D PSTPIP1 EVI2B MMP25 RPL37 MN1 PIK3R5 SIGLEC14 PHACTR1 RASSF2 P2RY2 CFD TMEM273 IL6R APOBR CEACAM21 CPED1 SYT15 CORO2A NAV1 COL24A1 FLNB CHRDL1 CTSD SMIM24 GPRC5C AFAP1L2 TRIB1 PPP2R2B FOSL2 HLA-F ITGB2 FCGR1A ZNF608 PIK3C2B RASSF4 SPOCK2 JAM2 KCNAB2 HOXA5 PBXIP1 TNFAIP2 LRP3 CYBA TIMP2 PDE4B RPS6 EMILIN2 TCF7L2 RPS6KA4 LURAP1 SEMA4A KCTD12 RNF213 IFI30 TLR4 CTSS RHOF CSTA IQSEC2 IFITM10 RHBDF2 SMARCD3 ACOT11 SIRPB1 LILRA2 CDH2 JAKMIP2 PTPRD NTSR1 CSF1R SLC2A3 CSF3R DNAH10 LYZ ECHDC2 JDP2 SQOR RPL5 CYTIP CNTNAP2 PADI2 NLRP1 GIMAP4 KCNMB1 RHPN1 LILRB2 AREG CD300A PRUNE2

Column: 41467_2022_29675_MOESM9_ESM.xlsx-Fig_6-Gene_name_1
Genes (156): ANXA5 CST3 CAST PRKCB CD86 RAB31 STX11 ITGB2 COX5A FPR1 CD300E CIMAP1B NINJ1 DUSP6 CCL3 TIMM13 TYROBP CYP1B1 RXRA THBS1 DRAM2 G0S2 MAP3K8 RAP2B ZEB2 THEMIS2 PLP2 LY86 C19orf38 HLA-DPB1 FKBP1A SAT1 CFD CASP1 KCTD12 GLIPR2 SCPEP1 NAMPT PSAP FCN1 NCF1 PECAM1 PPP1CB TYMP S100A9 LYST ZFP36 LYZ CLEC7A EREG HLA-DQB1 CD4 MPEG1 CDKN1A HSBP1 SH3BGRL3 CDA CD74 CAPN2 IFI30 SLC7A7 NR4A2 GRINA S100A6 NAA38 C5AR1 CLEC4A HLA-DRB1 S100A8 CHMP4B MS4A7 CEBPB CSF3R CTSD LST1 CYBA CTSH SEC11A CCNL1 SGK1 GPR183 GRN HLA-DMB LILRA5 SLC11A1 IFI27L2 SAMHD1 HCK LGALS3 RNF130 PLSCR1 CHMP1B CFP PTRHD1 FGR HNMT CDC42EP3 TGFBI KLF10 HLA-DPA1 S100A11 CD36 RNH1 MIDN HLA-DMA NCF2 CALM2 EVI2B MAFB TMEM107 CHCHD10 CRTAP TNFAIP2 SRGN BCL2A1 HLA-DRA SLC43A2 HLA-DQA1 TREM1 FCGRT LILRB2 BRI3 JAML S100A12 RILPL2 FGL2 GABARAPL1 CEBPD FOSL2 LSP1 CSTA VCAN CYBB CD83 ANXA2 CPPED1 SERPINA1 CTSB SLC2A3 VAMP5 PHACTR1 UPP1 IER3 TNFRSF1B IFITM3 PLEK SERPINB1 CARD16 CTSZ ITGAM RGS19 CTSS PLAUR CPVL ID2 CD68

Column: 41467_2022_29675_MOESM9_ESM.xlsx-Fig_6-Gene_name_2
Genes (178): SEC11A NCF2 HLA-DPB1 RAP1B RAB31 GUSB HLA-DRB1 CTSB C19orf38 DOK2 BTK TGFBI MS4A7 SH3BP1 ABRACL ITGB2 CSF1R SH3BGRL3 MARCKSL1 ABI3 FGL2 PAG1 CDC42EP3 ZEB2 FGR ZBTB7A WDR1 CHMP4B ITGAX CIMAP1B G0S2 ARHGEF40 CARD16 PHACTR1 CTSS SRGN SAMHD1 LSP1 IFITM3 BCL2A1 RNF130 RNF144B CTSD RGS19 ARL4A C5AR1 TESC STX11 TYROBP JAML CYBB FOSL2 PECAM1 TNFRSF1B CD300A CDA IL10RA DEDD2 SEC14L1 SCIMP UPP1 CD53 LRRC25 HSBP1 DRAM2 BRI3 CLEC4A CTSZ TYMP CD52 COX5A GPBAR1 CDKN1A CSTA GNS ANXA2 MAFB HMOX1 KYNU MIDN PPP1CB CEBPD ZFP36 CD83 CTSH CD48 MVP CST3 RILPL2 CFD SLC43A2 CORO1A HCK CPPED1 HLA-DQB1 CYBA LGALS3 FCGR3A CYTIP RNH1 CHMP1B SLC11A1 APOBEC3A GCH1 NAA38 DUSP6 HLA-DMA SH2B3 SCPEP1 HLA-DPA1 AMPD2 GABARAPL1 SH3BP2 RARA ANXA5 CPVL LYPLA1 RXRA CFP LILRB1 SPN CD300E CD86 TCIRG1 MAP3K8 CD300LF NAMPT PLAUR PSAP LST1 S100A6 CKB RELT LILRA5 GRN PRKCB CD68 CCT5 HLA-DQA1 ALOX5 CALM2 LILRA1 GRINA IFI30 VAMP5 POU2F2 NINJ1 SGK1 TACC1 LILRA2 LYST CXCL16 PLEK SERPINA1 CEBPB CD4 GRK6 BEST1 CASP1 SLC7A7 HLA-DRA TCF7L2 CHCHD10 SAT1 THEMIS2 SYNGR2 CD74 EVI2B MPEG1 FKBP1A CD79B CDKN1C S100A11 FCGRT MTSS1 FCN1 CLEC7A LILRB2

Column: 41467_2022_29675_MOESM9_ESM.xlsx-Fig_6-Gene_name_3
Genes (145): ZWINT NNT ID3 TPX2 IFI16 GINS2 IRF4 DCTPP1 MCM6 LYPLA1 TUBB4B NDUFAB1 SMC2 TYMS STIM2 CD74 RFC2 TIMM13 NUCB2 RGS19 NOP56 CENPU LAT2 SMIM14 CCT5 LMNB1 RAD51 B3GNT2 FH RFC5 CHEK1 HELLS MDH1 UHRF1 RRM2 HSPA8 C1QBP TCOF1 PSMA6 CENPM DUSP6 EXOSC8 MCM4 STMN1 MKI67 HADH TIA1 MCM3 HLA-DMA CCNA2 CENPF HLA-DMB CTNNBL1 MARCKSL1 COX5A DKC1 DNAJC9 TTF1 HMGA1 PKIG MCM7 PAG1 LUC7L3 NUDT1 CD22 EZH2 HAUS1 RUVBL1 SNRPE LDHB HLA-DPB1 GGCT AKAP12 MAP7D3 PAICS SNRPD1 MCM2 PLD4 SMC4 HLA-DRA POLR2G CCT2 MYBL2 TCF3 FDPS PTTG1 PCNA HLA-DPA1 SPIB WASF1 CDC25B SYNGR1 MZT2B CDT1 HDAC2 CCNB2 PHACTR1 ACADM LEF1 AURKB ACTL6A SIVA1 CD38 DUT UBE2C CKS2 TUFM MPP1 ATAD5 MCM5 ZEB2 HLA-DRB1 MYB SHMT2 CD79B LY86 CALM2 IGLL1 RCC1 TOP2B ATAD2 RRM1 TTC7A ETS2 TCP1 NASP CDK6 NREP QRSL1 HSBP1 BIRC5 FABP5 APEX1 CDK4 PDLIM1 SOCS2 BTK NUSAP1 SOX4 UPF2 NAA38 IGFBP7 GMPS CLSPN SNRNP40

Column: 41467_2022_29675_MOESM7_ESM.xlsx-EPCR_vsCD90_EPCR-_0_4_p_0_05-symbols
Caption: EPCR+ cells and the immediate downstream CD90+EPCR- and MPP progeny fractions. This analysis revealed 5**4**  Supplementary Data 4
Genes (484): TMOD1 RNF39 MRFAP1L1 ABRAXAS1 CASZ1 RPL29 NR3C2 RASSF2 EMCN NOD2 NRIP3 MPIG6B CBX6 TESPA1 KIAA1671 TAF1D ITGA9 CCDC149 LIMCH1 MAST3 CHD7 ZNF423 APEX1 APOBR TBC1D31 NIBAN2 NCF2 CST3 UBE2QL1 FOXO1 SLC11A1 SLC18A2 FGL2 TREML2 KCTD7 B4GALNT4 TAMALIN PER1 PELI2 SNRPD1 PRKACB ACOT11 MTMR11 PER3 CCNL1 LRP1 CELSR1 C12orf76 SEC11A KCNC4 CR1 DEPDC1B TMEM8B PER2 SH2B3 RAB33A NR4A2 PLAUR C5AR1 MICAL2 MYO1E MIDN EPPK1 FYB1 RPL18A SPEG ZFHX3 C2orf66 TTC28 HPSE CLEC7A PIK3C2B TTC34 HSBP1 LAMB1 WASF1 SULF1 EEF1B2 SLC7A7 SMIM24 SNED1 VCAN IL13RA1 CPED1 H3C7 ZNF331 IGLL1 ARMH1 KLHL3 CDC42BPB RPL5 CDH4 PADI2 HLF AHNAK2 HCK CYP26B1 SRGAP1 RTN1 RPL37 ITGAM SPTBN5 SULF2 WDCP PLVAP ACE MPEG1 LTBP2 MRPL46 MYB SLC2A3 PID1 IRF4 COX7C COL9A2 FAM117A ACAP3 DLGAP2 TTC4 ZNF467 PCBP3 VEGFA LMTK2 MYC GASK1B KIAA1586 COL4A1 FH VRK1 PITPNM1 LGALSL ECE1 ARHGAP31 CRISPLD2 FOSL2 NAV1 VIPR1 CPSF3 RIMS1 EMP2 CEBPD FGFR3 PSMA6 PELI1 NAMPT GPC5 FOXP4 IL21R F5 SLC15A3 KCTD12 TNFRSF1B CD68 SNRPE ABCA13 MZT2B CKS2 DRAM2 SYNE3 ITGB3 SIRPA KCNK5 HCAR2 P2RY2 ABI3 ID1 CCDC85C RPS29 IL33R ZSCAN2 EHD4 CPE SAMHD1 TBC1D3 CPVL TBC1D30 STARD4 TUBA4A RPL31 NOTCH4 VPS72 CDA CD300LB CD4 TGM2 NCR3LG1 ZC3H12A H3C12 SERPINA1 MYCN ARHGEF12 LYZ CDIPT HOXB3 SHE THBD EPAS1 MATK CRB2 VWF ARAP3 F2R SIRPB2 TUBB1 AMPD2 TCIRG1 CDC25B FAM20C SYT15 PLEKHO2 COL9A3 PLK3 RPS13 TNFRSF12A CDH5 RFC2 ZNF277 IL1RN CALM2 PRKCD TACC1 IGFBP7 MGP KCNMB4 ZBTB41 TGFBR3 SOX8 HRH2 METTL5 IFI30 ZNF555 DDN NFAM1 PSTPIP1 RELT CNTNAP1 GPBAR1 PEG3 CSTF3 PGAP4 DOK1 DMPK H4C14 PTPN14 SLC26A11 DMWD MCF2L SPAG17 CD300E ALOX5 THBS1 DOK2 PIK3R5 TJP1 TADA2A NIBAN3 PRR11 SLAIN1 TOP2B MAN1C1 NRGN WDR1 FGD2 SLC4A1AP CFD RPL37A DRC11 AHRR ALOX15B ABI3BP LRP3 ETV3 LILRB2 DENND3 RPS21 MRPL45 EPN2 BTBD19 ZNF521 ARMCX4 STT3B MCC SIGLEC14 PHLDB1 TSEN54 SASH1 ADM TUBB4B GLI2 SDHAF1 NBEAL2 STAB1 MECOM SPTB RASAL2 LRRK2 LDHB IFI16 RPS17 CDK6 RPS3A RNF130 MED12L CCDC88B SERPINB1 LONRF3 HK3 ABRACL HRNR PTGS1 MYOF SLC40A1 SLC24A4 STX1A TBC1D9 PTPRD H2AC11 PCLO NLRP1 FBN2 MYL9 KBTBD8 KSR1 GP9 CD36 ADA2 MTIF2 BIN3 TIE1 PHOSPHO1 FLT4 KIF15 HDC CXCL16 TNFAIP2 SLC24A3 ARRDC2 CCR1 ARFGEF3 SYNE2 KAZALD1 GABBR1 PTPRJ MDH1 NEIL3 CD1D PCYT1B GAS6 TCOF1 CCNB1IP1 FXYD6 ITM2A ARHGAP11A ZFPM2 CGNL1 ARID3B PPBP POLR2G QPRT ITGAX NOSIP FCGR2C LILRB4 CNKSR3 TOB1 HMOX1 CD226 CD244 DMC1 SAMD11 PLB1 KIF1C ING4 LRRC32 SSTR1 MTSS1 SORBS2 IER3 NR4A3 NFIB RPS2 PLXNB1 FREM1 BTBD6 COL4A2 TLE1 GPRC5C ARHGEF10L CRYBG3 ANXA2 CTSH RPS7 GUCY1B1 CPA3 RANBP2 MAFB RPS5 ARHGEF40 NKAPD1 NOG SLCO5A1 FN1 LYNX1 ANK3 VWA7 CCND1 HLA-DMB ZAP70 IMPA1 PDGFA COLQ KCNQ2 CAMK2D NCKAP1 IL6R PARD3B CSF1R BCL2L11 AP4M1 S100A11 AIRE EHBP1L1 MFAP4 EFEMP1 PPIH ZNF675 KIAA0513 CUEDC1 NCF1 PREX2 ESYT2 CAMSAP2 SLC4A7 ATP5MF PTPRCAP GPX7 SEMA3F HES1 CD69 CIAO2A SEMA6B ITPRIP CLMN TAP1 SECTM1 ERC2 LAT2 MRPS31 IRAG1 CLEC14A PDE10A TBKBP1 SORT1 JAG1 IGF2 CCN2 ACVRL1 H4C9 ID3 UPP1 PROCR RPL39 MYORG RBMX2 C1orf115 RPL36A RAB20 ACADM ARHGAP24 HPGDS ZNF625 AQP1 CLEC3B MPO RNF213 TYMP PLEC CA2 SMO NDEL1 F12 VDR RPS6 PRMT2IP
